Paper: PMC7060601
Gene lists read by software from the paper's tables and supplementary files (Rummagene). Names were converted to human gene symbols, whatever the organism studied; row order is not kept.

Column: 12967_2020_2286_MOESM5_ESM.docx-0-Gene_symbol
Caption: process to establish the immune signature. First, univariate Cox regression analysis with P < 0.0**5**  Additional file 5: Table S4. Final 10 immune-related genes in the current model
Genes (10): ADM ARRB1 BMP5 CD40LG FURIN PSMD14 RFXAP SHC3 TUBB3 ZAP70

Column: 12967_2020_2286_MOESM3_ESM.docx-0-Gene_symbol
Caption: immune-related prognostic genes, the final 52 overlapping survival-related immune genes were found (Additional file **3**)  Additional file 3: Table S3. 52 potential survival-related immune genes from three cohorts
Genes (52): ADM ADRB1 ARRB1 BIRC5 BMP5 CCL17 CCR6 CD1C CD22 CD40LG CIITA CSF2 FGFR2 FURIN GDF10 GPI GREM1 HDGF IL11RA IL1R2 IL20RB IL33 INHBA KL LAT LCN10 LIFR MIF NMB NOX4 NR0B2 PLAUR PLXNA2 PSMD14 PSME3 PTHLH RETN RFXAP ROBO2 RORA S100A16 S100A7 S100P SCGB3A1 SEMA4B SHC3 STC1 STC2 STING1 THRA TUBB3 ZAP70
